Paper: PMC5146812
Source: Rummagene, which extracts columns of genes from supplementary tables. Genes are given as human symbols even where the study used another organism, and not in the table's order.

Column: 13287_2016_Article_447.nxml--Gene
Caption: High Capacity kit according to the manufacturer’s instructions. Quantitative RT-PCR analysis was done using **2**  List of primers used for qPCRACANC4STC6STCHM1COL10A1COL1A1COL2A1GAPDHMATN3RUNX2SOX9
Genes (10): ACAN CHST11 CNMD COL10A1 COL1A1 COL2A1 GAPDH MATN3 RUNX2 SOX9
